Paper: PMC10954837
Gene lists read by software from the paper's tables and supplementary files (Rummagene). Names were converted to human gene symbols, whatever the organism studied; row order is not kept.

Column: Data_Sheet_3.PDF-0-Unnamed_0
Genes (35): ADRA1B, ARPP21, BCL2, BTBD17, CA10, CCL2, CD44, CHST6, CSPG5, CXCL14, CXCR4, EFHD2, EMP1, GEM, GLIS3, GRIK1, GYG2, JUNB, KCNIP1, MARCHF3, NPAS1, NUPR1, PFKFB3, PPFIA2, RGS1, S100A6, SEC14L5, SERPINA3, SLC35F1, SYNM, TMEM145, TPST1, TSPAN6, WFDC1, WNT7B

Column: Data_Sheet_3.PDF-0-Unnamed_4
Genes (32): AFF2, BCAR3, CD163, EMP1, F12, FHL2, FOS, FXYD7, GNG4, HHIP, LYVE1, LZTS1, NCALD, NKD2, PDE1A, PNO1, PRDM8, RAB26, RCN1, RGS1, RGS14, RGS4, RNF112, S100A6, SCGN, SLC47A1, TGFBR3, TMT1A, TPD52L1, YAP1, ZFP36L1, ZNF365
